Gene lists read by software from the paper's tables and supplementary files (Rummagene). Names were converted to human gene symbols, whatever the organism studied; row order is not kept.

Genes (13): ANGPT1 ARG1 CCL17 CCL4 CD5 CXCL1 CXCL5 EGF GZMB GZMH IL7 PTN TNFSF14
Column: v1.xml-Table_4-Unnamed_0

Paper: PMC13339302
